Source: Rummagene, which extracts columns of genes from supplementary tables. Genes are given as human symbols even where the study used another organism, and not in the table's order.

Genes (20): ABLIM1, ARG1, CCR3, DAAM2, DHRS9, GRB10, HLA-DRA, HPGD, IL1R2, IL2RB, IL7R, IRAK3, LEF1, LY96, OLAH, ST6GALNAC3, TGFBI, TLR5, TPST1, UPP1
Column: mmc1.pdf-3-Unnamed_0

Genes (7): CCR7, CD3D, GNLY, GZMH, IL7R, LEF1, SULF2
Column: mmc1.pdf-5-Gene

Paper: PMC11613189
